Paper: PMC2651802 (part 1 of 2)
Source: Rummagene, which extracts columns of genes from supplementary tables. Genes are given as human symbols even where the study used another organism, and not in the table's order.

Column: gkn1008_nar-01723-s-2008-File009.xls-TypeI--Gene_name
Caption: [Supplementary Data]
Genes (714): AAAS ABCA1 ABCA4 ABCB1 ABCB11 ABCB4 ABCC2 ABCC3 ABCD1 ABCG2 ABCG8 ABL1 ACADM ACE ACIN1 ACSM2A ACVR2A ADD1 ADGRG1 ADRB1 AGA AGPAT5 AHI1 AKNA ALG1 ALG6 ALG9 ALX4 ANLN AP1G2 APC APOA1 APOA4 APOB APOL5 AQP2 AR ARFGAP3 ARFGEF3 ARHGAP22 ARHGAP29 ARL4D ARSB ARX ASCC3 ATG9A ATM ATP2A2 ATP7A ATP7B ATRX AVPR2 B3GNT4 B4GALT5 BARD1 BCHE BCKDHA BCL11A BCL11B BCS1L BEST1 BICC1 BID BLM BMP2 BMPR2 BPIFB1 BPIFB6 BRCA1 BRCA2 BTK BTNL2 C1R C4orf33 CAPN3 CARD11 CASP9 CBLL2 CCDC117 CCDC92 CCHCR1 CCND3 CD101 CDC25A CDC25C CDH1 CDH23 CDK13 CDK2 CDK20 CDKN1A CDKN2A CDSN CELSR1 CEP164 CEP85L CFAP299 CFAP58 CFAP97 CFH CFTR CGB8 CHEK2 CHRNA4 CHST6 CIC CLCN5 CLCNKB CLEC1B CLEC3B CLN6 CLNK CLSTN2 CMBL CNPPD1 CNST CNTN5 COL4A4 COL8A2 COL9A1 COQ2 COX4I1 CPO CPT2 CRB2 CRELD2 CRTC3 CRYAB CSMD2 CSNK1D CTDSPL CTNNB1 CTNND1 CTSA CUBN CYBB CYP17A1 CYP1A2 CYP21A2 CYP2C9 CYP3A4 DACT1 DCANP1 DDI1 DDX5 DEAF1 DEPTOR DHCR7 DHX38 DHX57 DLX1 DLX5 DMP1 DNAH11 DNAJC10 DNTTIP2 DOCK4 DPAGT1 DRD1 DTWD1 DUOXA1 DUSP29 EDNRB EFCAB3 EGF EIF1AD EIF2AK3 EIF2B4 ELAC2 ELANE EMD ENTPD6 EP300 ERBIN ERCC8 ERMARD ERMP1 ERV3-1 ESRP2 EVC EYA1 F5 F8 F9 FAAP24 FAM131A FAM131C FAM194C FANCA FANCE FANCG FANCM FAS FBLN5 FCGBP FCRL5 FCRL6 FEZF2 FGD1 FGF3 FGFR1 FGFR2 FGFR3 FGL1 FIGN FLNB FLT4 FMO2 FNBP4 FNDC1 FOXA1 FOXC1 FOXC2 FOXE3 FOXQ1 FRMD7 FSHR FUT1 G6PD GAA GAB1 GAD1 GAGE12J GALC GALNS GALT GBA1 GBGT1 GCDH GCK GH1 GJB1 GJB2 GLA GLB1 GLRA1 GNE GPNMB GPR35 GRINA GRM1 GRM6 GRM8 GSN GTF2H1 GTSE1 GUSB HBA2 HBB HBG2 HCN4 HEXA HHLA2 HLA-DRB1 HLX HMBS HMGCS2 HNF1A HNF4A HOOK1 HOXC13 HOXD13 HPRT1 HRC HSD11B2 HSD3B2 HSPB1 HUS1B ICE1 IDS IDUA IGSF10 IL10RA IL2RG IL4R INPP4B INPP5J INSR INTS13 IQCN IRAK2 IRS1 ITGA8 ITGB3 KALRN KBTBD2 KCNE1 KCNJ1 KCNJ11 KCNK18 KCNQ1 KDM3B KDM6B KIF2B KIF7 KLHDC9 KLK4 KLRG2 KMT2A KRT1 KRT12 KRT20 KRT23 KRT36 KRT40 KRT5 KRT8 KRT82 KRT84 KRTAP10-8 KRTAP20-1 L1CAM LAMA2 LAMTOR1 LBX2 LDLR LEFTY2 LGALS8 LGI1 LHFPL5 LILRB1 LILRB3 LMNA LMTK1 LMX1B LPL LRAT LRBA LRIT1 LRMDA LRP5 LRRFIP1 LRRK2 LY86 LYSMD2 LZTS1 MAB21L1 MAD1L1 MAML1 MAN2B2 MAP3K6 MAPT MARCHF10 MBD5 MC4R MCC MCCC1 MCCC2 MCHR1 MCM3 MDC1 MEAK7 MECP2 MEFV MERTK MET METTL21A MFSD12 MGAT2 MINPP1 MISP MITF MKRN3 MLC1 MLH1 MMAA MMP2 MMUT MPI MPP4 MRGPRX4 MROH7 MRPL44 MSH6 MT-ND1 MT-ND3 MT-ND5 MT-ND6 MTHFSD MTM1 MTMR4 MUC1 MUC20 MUTYH MYH15 MYH7 MYO15A MYO1A MYO3A MYOC MYOF MYOM2 MYOT MYPN NAA25 NAALADL2 NAGA NAGS NBN NBPF14 NCOA1 NCOA7 NDP NF1 NFE2L2 NFKBIA NHSL3 NKX2-5 NMI NOP9 NOTCH4 NPC1 NPR2 NPSR1 NR3C2 NRIP1 NSD1 NUF2 NUGGC NUP93 NXNL2 OAS1 OAZ1 OCA2 ODF1 OFD1 OIT3 OPA1 OR10AD1 OR14I1 OR1I1 OR2F2 OR4C16 OR4C46 OR4L1 OR51I2 OR52M1 OR5D14 OR5H15 OR5M11 OR5T1 OR8B4 ORAI1 ORC1 OS9 OSCAR OTC OTOG OTULIN OVCH1 PADI4 PAH PALD1 PANX2 PARP16 PARP8 PCDH15 PCSK9 PDCD6IP PDE6A PDGFRB PDLIM5 PER1 PER2 PHKA2 PHKB PI4K2B PICALM PIGA PIK3CA PITX3 PKD1 PKHD1 PKLR PKP2 PLA1A PLA2G3 PLCE1 PLCG1 PLP1 PLSCR4 PLTP PMM2 PMP22 PMS1 PNMT PNN POFUT3 POFUT4 POLA2 POLE3 POLH POLN POLR3K POMGNT1 POR POU2F1 PPARGC1A PPEF2 PPP4R1 PPP4R2 PRAMEF1 PRB2 PRDM15 PRDX3 PRKAA2 PRKN PROC PROCR PROKR1 PROS1 PRPH2 PRR18 PSME1 PTCD3 PTCH1 PTPN11 PTPRC PTPRN2 QSER1 RAB3GAP2 RAC1 RAD51B RAD52 RAF1 RAG1 RARG RASA4 RB1 RBM6 RCOR2 RDH12 RDH5 RESF1 RET REV3L RFX6 RHAG RMP64 RNASEL RNF149 ROBO3 ROR2 RP1L1 RPGR RPGRIP1 RPS6KA3 RREB1 RS1 RTL8C RUNX1 RUNX2 RXRA SACK1B SACM1L SCG2 SCN10A SCN1A SCN3A SCN4A SCN5A SCRN2 SEC31B SEMA4B SEMA5A SENP6 SERPINA10 SERPINA6 SERPINC1 SERPINI1 SETX SGCB SGCD SGSH SHH SI SIGLEC12 SIGLEC9 SIRPA SKAP1 SLC26A4 SLC28A2 SLC2A10 SLC34A3 SLC3A1 SLC40A1 SLC46A1 SLC67A1 SLC7A6OS SLCO2B1 SLFN12 SLIT2 SLITRK2 SMN2 SMPD1 SNTG2 SOAT2 SOHLH1 SORBS1 SP100 SPAST SPATA31H1 SPRR1B SPTA1 SPTB SQSTM1 SRPX SRRM2 SRRM4 SRY SSTR3 SSTR4 ST13 STAT3 STON2 SYNE3 SYNE4 SYT16 TACR1 TAF1C TAF5 TAF7L TANC1 TAS2R4 TBC1D1 TBCE TBX19 TBX6 TCF20 TECTA TEP1 TF TFE3 TGIF1 TIRAP TLN1 TMEM92 TMPRSS15 TNFRSF10A TNFRSF10D TNFRSF17 TNFSF14 TP53 TP63 TPO TPP1 TPSG1 TRAPPC12 TRMT2A TRMT2B TRMT5 TSBP1 TSC1 TSC2 TSR1 TTLL4 TTR TWNK TXNDC15 TYR TYW5 UBASH3A UBD UBE3A UCP2 UGT1A1 UGT1A4 UGT1A9 UMODL1 UMPS UPF3B UROD UROS USE1 USH2A UTS2 VCAN VEPH1 VHL VPREB1 VPS35L VPS37C VWA5A WAC WBP1L WDFY4 WDR12 WDR53 WDR55 WDR72 WFS1 WRN WWC3 XIRP2 XRCC1 XRCC4 ZBTB3 ZDHHC14 ZDHHC2 ZFHX3 ZFP91 ZFYVE26 ZG16 ZGPAT ZNF136 ZNF23 ZNF335 ZNF598 ZNF615 ZNF680 ZNF81 ZNF831 ZSCAN32 ZZEF1

Column: gkn1008_nar-01723-s-2008-File009.xls-TypeI-Gene_name
Caption: [Supplementary Data]
Genes (833): AADACL2 ABCA1 ABCA4 ABCA6 ABCA8 ABCA9 ABCB1 ABCC8 ABCD1 ABL1 ACADM ACE ACKR1 ACSBG2 ACSL3 ACSL4 ACSM3 ACTA1 ACTC1 ACVRL1 ADAM33 ADAMTS2 ADAR ADARB2 ADCY8 ADIPOQ AGA AGAP2 AGL AGRP AHCTF1 AHR AIRE AKAP13 AKAP9 AKR1B1 ALDH8A1 ALOX12 ALPL AMH ANKLE1 ANKRD13C ANKRD35 ANO1 AP4B1 APBA3 APC APC2 APCS API5 APOA4 APOB APOBEC4 APOE AQP2 AR ARHGAP12 ARHGAP21 ARID4A ARRDC4 ARSA ASB2 ASPA ASS1 ATL2 ATP10A ATP1A2 ATP1A3 ATP2A2 ATP7B ATRX AUTS2 AVL9 AVP AVPR2 AXIN1 B4GALNT3 B4GALT5 BARD1 BBS10 BCL10 BCL2 BCL2L13 BCORL1 BEST1 BRCA1 BRCA2 BRIP1 BSND BTK BTN3A1 BTRC BUB1 C1orf116 C4BPB C4orf36 C5 C7 CA2 CA4 CACNA1A CACNG1 CAPN10 CAPN13 CASR CAST CBR1 CBS CCDC138 CCDC42 CCL11 CCPG1 CCR5 CCSER2 CD2 CD36 CD40LG CD46 CDAN1 CDH13 CDH23 CDK11A CDK4 CDKN2A CDKN3 CEBPB CENPU CEP164 CEP68 CEP85L CERS4 CFAP54 CFAP57 CFAP97 CFB CFH CFI CFL2 CFP CFTR CGNL1 CHAT CHD7 CHGA CHST6 CIITA CLCN1 CLEC3B CLGN CNTF CNTN5 CNTN6 COL1A1 COL1A2 COL21A1 COL2A1 COL3A1 COL4A3 COL4A4 COL4A5 COL7A1 COMP COMT CPS1 CPT2 CRACR2B CRB1 CRISPLD1 CRTC3 CRX CRYZ CSF2RB CSN3 CTNNAL1 CTSG CTSZ CUEDC1 CUL2 CWF19L2 CXCR5 CYBRD1 CYP11B2 CYP21A2 CYP27B1 CYP2C8 CYP2D6 CYP3A5 CYP4F3 CYP7A1 DAG1 DAW1 DBT DCX DDC DDX27 DDX3X DGUOK DHCR7 DIP2C DIPK1B DISP2 DISP3 DLC1 DNAAF8 DNAH12 DNAH8 DNAI1 DNASE1L3 DOC2A DOCK8 DOK7 DOP1B DPYSL3 DRD1 DSG2 DUSP1 DUSP23 DYSF EDN3 EFNB1 EGF EHD2 ELK1 ELP5 EMC1 ENDOG EPHB2 EPHB6 EPOR EPS8L3 ERCC2 ERCC4 ERCC5 ESF1 ESR1 ETAA1 EVPL EXT1 EXT2 EYA4 F2 F2RL2 F5 F7 F8 F9 FAAP20 FAM110B FANCA FANCG FANCI FAS FBLN5 FBN1 FBXO39 FCGBP FECH FGA FGB FGFR1 FGFR2 FGG FH FKRP FLCN FLNA FLNB FLT4 FMO2 FMO4 FNDC3B FOXJ2 FOXL2 FSHR FUT6 GABBR1 GABRA6 GAGE12J GALC GALK1 GALM GALNS GALNT11 GALR1 GALT GARNL3 GAS2L3 GATAD1 GBA1 GCDH GCSH GDNF GEN1 GFAP GGA1 GGCX GHR GJB1 GJB2 GJB3 GLA GLB1 GLI2 GLI3 GLP1R GLUD1 GNAS GNB3 GOLGA4 GOLGB1 GP1BA GP9 GPC1 GPR35 GPR87 GPX6 GRHL1 GRIA1 GRIK1 GRK1 GSN GSTA2 GTF2B GTF2E1 GUCY2D GYS1 HBA2 HBB HBG2 HDX HELZ2 HEXA HEXB HGD HK1 HLA-DQA1 HMBS HMCN1 HPRT1 HPSE HRG HSD17B3 HSPA2 HSPB2 HTR1A HTR2C HTRA2 HYAL3 IBA57 IDS IER5 IFNA4 IFNAR2 IFT54 IGF2R IGFL3 IL17RC IL17RE IL1A IL3 IL6 ING1 INSIG1 INSR INVS IP6K3 IRAK3 IRS2 ISX ITGA2 ITGA2B ITGAX ITGB4 ITIH4 ITM2A ITM2C JAG1 JAK3 KANSL2 KAT2B KATNIP KCNA5 KCNA7 KCNC4 KCNH2 KCNIP3 KCNJ11 KCNK15 KCNK18 KCNQ1 KCNQ4 KCNS3 KIAA1614 KIF16B KIF20B KIF21A KIFBP KIT KLC2 KLF17 KLF5 KLHL32 KLK10 KLKB1 KNG1 KNSTRN KRIT1 KRT1 KRT10 KRT12 KRT13 KRT5 KRT75 KRT76 KRT9 KRTAP1-3 KRTAP10-11 L1CAM L2HGDH LAMA5 LAMB1 LAMB3 LAMB4 LDAF1 LDLR LEMD1 LHB LHCGR LIFR LIG1 LINS1 LIPG LLGL2 LMNA LMTK1 LMX1B LPIN1 LPL LRG1 LRIG1 LRRK2 LY75 LYLDT1 LYZL6 MADD MAGEB16 MAMDC4 MAN2B1 MANSC1 MAP3K6 MATN3 MBD4 MBIP MC4R MECP2 MEFV MEN1 MET METTL16 MFSD1 MIGA2 MKI67 MKKS MLH1 MLH3 MLLT6 MMACHC MMP11 MMP9 MPO MPZ MRPL22 MS4A6A MSH2 MST1 MT-ATP8 MT-CYB MT-ND2 MT-ND5 MTARC1 MTCL1 MTERF1 MTG2 MTM1 MTRR MYCN MYF6 MYH7 MYLIP MYO5C MYO7A MYOC MYORG NAGLU NCAPG NCOA1 NEFL NEIL3 NEU1 NEUROG3 NF1 NGEF NHSL3 NID1 NID2 NIPBL NKX2-1 NKX2-5 NLRP7 NLRX1 NOBOX NOD2 NOG NOTCH3 NPC1 NQO1 NR0B1 NR3C2 NRTN NSD1 NTAQ1 NTRK1 NUDCD1 NUP88 NYX OGDHL OPA1 OPN1LW OPTN OR10C1 OR10G7 OR13C5 OR13C9 OR1F1 OR1N1 OR2C3 OR2M2 OR2W3 OR5I1 OR6C3 OR8H3 ORC1 OTC OVCH2 PAGE3 PAH PANK2 PARK7 PARP2 PASK PAX3 PAX6 PBK PCCB PCDHA4 PCDHB16 PCDHB3 PCDHGB6 PCM1 PCNX4 PCSK9 PDE4DIP PDHB PES1 PGBD1 PGR PHEX PHLDB2 PHYH PIGB PIGC PIK3R2 PINK1 PITPNM3 PITRM1 PKD1 PKHD1 PKHD1L1 PLA2G3 PLAG1 PLD1 PLEKHH1 PLEKHO2 PLP1 PMM2 PMS2 PNKP PNMT POF1B POGLUT1 POLE PPARGC1A PPIC PPP1R26 PPP1R3A PPP2R1B PPT1 PRAMEF2 PRAP1 PRDM16 PRF1 PRKDC PRKN PRMT3 PRNP PROC PRODH PROKR2 PRPH2 PSEN1 PSG3 PSORS1C1 PSPH PSTPIP1 PTCH1 PTCH2 PTGER1 PTGER3 PTGR1 PTPN11 PTPRT QSOX1 R3HCC1 RAB33A RAB6C RAC1 RAD51D RAF1 RAPH1 RARG RBM41 RBPJ RECQL4 RET REV1 REV3L RFC4 RFT1 RFX5 RGS9BP RHCE RHO RNF39 RNF6 ROS1 RP1 RP2 RPE65 RPF2 RPGR RPL21 RPS6KA1 RPS6KA3 RS1 RTP1 RUSC2 RYR2 S100A6 SACK1A SACK1B SBDS SCARA3 SCARB1 SCN1A SCN4A SCN5A SCNN1B SCNN1D SCNN1G SDAD1 SDCBP SEC31B SELE SELENON SELENOP SELL SEMA6C SEPTIN4 SERPINA1 SERPINA11 SERPINA7 SERPINB13 SERPINC1 SERPINF1 SH2D2A SH3TC1 SHD SLC22A12 SLC22A3 SLC22A8 SLC24A3 SLC28A1 SLC37A2 SLC3A1 SLC4A1 SLC4A11 SLC5A2 SLC6A18 SLC6A3 SLC7A7 SLC9C2 SLFNL1 SMARCAL1 SMARCD3 SMPD1 SNED1 SOCS3 SOD1 SOS1 SOX3 SP110 SPNS3 SPRY2 SPTA1 SPTAN1 SPTLC1 SRPX SRY SSB SSR1 SSTR5 STARD13 STAT3 STK11IP STON1 STRA6 SUFU SUOX SYNE2 TACC2 TAF10 TAF6 TAP1 TBX22 TBXT TCN1 TDRD5 TEK TEX55 TFG TG TGFBI TGFBR2 THBD TIPARP TIPIN TJP1 TLN2 TLR4 TM6SF1 TMED10 TMEM17 TMEM185A TMEM81 TMPRSS3 TMPRSS5 TNFRSF1A TNFRSF1B TNK2 TNNI3 TNR TNS3 TP53 TP63 TPO TPSAB1 TRAF3IP3 TRARG1 TREM1 TREX1 TRIM36 TRIM7 TRPM2 TRPV6 TSC1 TSC2 TSHR TSPOAP1 TSPYL1 TSPYL6 TTC24 TTLL4 TTR TTYH2 TUBGCP6 TXNDC2 TYR UBQLNL UBR2 UMOD UQCC1 UROD USP29 USP9Y USPL1 VAV3 VHL VNN2 VPS13B VPS8 WAC WBP1L WDR62 WDR76 WHRN WNT8B WRN XDH XIRP2 XRCC2 ZBTB32 ZC3H3 ZDHHC12 ZDHHC4 ZFP36 ZFP57 ZFR2 ZKSCAN3 ZNF287 ZNF414 ZNF442 ZNF446 ZNF45 ZNF469 ZNF488 ZNF530 ZNF598 ZNF679 ZNF77 ZNF804A ZNRF4 ZPLD1 ZZEF1

Column: gkn1008_nar-01723-s-2008-File009.xls-TypeII--Gene_name
Caption: [Supplementary Data]
Genes (421): A1BG A4GALT ABCA1 ABCC6 ABCD1 ABCG5 ABL1 ACADS ACSBG1 ACTA1 ACTB ACTL7A ADAM12 ADAMTS5 ADGRG1 ADM ADPRS AGXT AICDA ALAS2 ALCAM ALDH3A2 ALPL ANKRD27 APOA1 APOA4 APOB AR ARHGAP22 ARHGEF1 ARSA ART1 ARVCF ASS1 ATM ATP7B BARD1 BRAF BRCA1 BRCA2 BTK C4A C5 CA4 CALCA CALCOCO2 CAMKK2 CAPN3 CASR CBS CCL26 CCPG1 CD200R1 CD300LF CD33 CD44 CDC14A CDH23 CDSN CEACAM5 CFAP206 CFH CGNL1 CHEK2 CHFR CHGB CHRNE CHST12 CHST6 CHST8 CLCN7 CLSTN2 CNPPD1 COL17A1 COL4A3 CPT2 CR1 CRACR2A CREBBP CRX CSF3R CTSC CYP11B2 CYP17A1 CYP1A1 DAW1 DCHS1 DISP2 DLST DMBT1 DNMT3B DOCK4 DOCK8 DOK7 DZIP1 EDARADD EEF2KMT EFCAB5 EFNB1 EIF2B5 ELAPOR1 ELMOD3 ENPEP EPHB1 EPM2A EPX ERCC4 ERCC5 EYA1 F11 F5 F8 F9 FAH FAM114A1 FAM170B FANCA FANCD2 FANCE FBN3 FGFR2 FGL1 FLNB FOXE1 FOXL2 FOXN1 G6PC1 G6PD GABRA6 GAL3ST4 GALNS GALT GAN GATA4 GBA1 GBE1 GCC1 GH1 GH2 GHR GJA1 GLA GLB1 GLRA1 GM2A GML GNAS GNRHR GPD2 GPR78 GPX2 GTF2H1 GTSE1 GUSB GYPA HACE1 HBB HBD HEATR3 HK2 HMBS HNF1A HOXA3 HSD3B7 HTR5A IDS IGF1R IL12RB2 IL18BP IL2RG IL3 IL37 IL3RA IL4R ING1 ITGA11 ITGAL ITGB3 ITGB4 JAG1 JAK3 KANSL1 KBTBD2 KCNH2 KCNQ1 KDR KIF2B KLK1 KLK11 KRT1 KRT10 KRT14 KRT2 KRT5 KRT75 L1CAM L1TD1 LACTB LAMA5 LAMB3 LARGE1 LCAT LCOR LDLR LIG1 LILRA6 LMNA LMTK1 LOX LRP8 LRRC56 LRRK2 LTK MAD1L1 MAMLD1 MAP9 MARK1 MB MBD4 MCHR1 MCM3AP MDC1 MECP2 MED12 MEFV MMP19 MMP9 MMS19 MMUT MPV17 MPZ MSX2 MTM1 MYBPC3 MYCT1 MYH2 MYO18B MYO7A MYOC NAGA NCF1 NCOA1 NCOA7 NEBL NEIL2 NEIL3 NF1 NLRP1 NLRP3 NLRP8 NMRK2 NOTCH3 NPHP4 NPHS1 OAT OBSCN OPTN OR10H3 OR10P1 OR1I1 OR51F1 OR52N2 OR5D13 OR6C70 OR6C74 OTC PADI4 PAH PANK2 PARVB PASD1 PATJ PAX6 PCSK1 PDE6B PER3 PGBD1 PIK3R1 PIK3R5 PKD1 PKHD1 PKLR PKP1 PLAUR PLEKHN1 PLOD1 POF1B POLK POMGNT1 PPARG PPP4R1 PPT1 PRG4 PROC PROKR2 PRRC2A PRSS1 PTPRN2 PTS PYGL RABEPK RAD51D RAX2 RCC1L RECQL4 REN RET REV1 RFX4 RHO RHOT2 RNF43 RP1 RP2 RPE65 RPGR RPGRIP1 RPP21 RS1 RXRA RYR1 SACK1F SALL1 SARDH SBDS SCG2 SCN5A SCNN1B SDCBP2 SDHB SDR16C5 SEMA6A SERPINB7 SERPINC1 SGCA SH3BP1 SH3RF2 SH3TC1 SIGLEC5 SLC22A5 SLC29A3 SLC35B1 SLC39A14 SLC4A1 SLC7A6OS SLC7A9 SLC9A2 SLCO1B1 SLURP1 SLX4 SMPD1 SORBS1 SP110 SPACA7 SPAST SPATA22 SPEF2 SPTY2D1 SRRM4 STK17A STYK1 SUMF1 SUOX TAF1C TBC1D21 TBC1D8 TBCC TBX22 TBX6 TCAP TEKT2 TFAP2B TG TGM1 THBD TIAM1 TIGD6 TLN1 TLR10 TLR4 TMEM183A TMPRSS5 TMPRSS9 TNF TNS4 TP53 TPO TPP1 TRAF3IP2 TRPM6 TSC2 TSEN15 TTC21A TTC7A TTR TUBA8 TYK2 UGT1A1 UMPS UNC5CL UQCC1 UROD USE1 USH2A VSX1 WDR72 WWC1 WWOX XDH XIRP1 ZFR2 ZKSCAN3 ZNF41 ZNF43 ZNF582 ZNF596 ZNF644 ZNF77 ZNHIT1 ZRANB2 ZSCAN5A

Column: gkn1008_nar-01723-s-2008-File009.xls-TypeII-Gene_name
Caption: [Supplementary Data]
Genes (431): AAAS ABCA4 ABCA7 ABCB11 ABCC1 ABCC6 ABCD1 ABCG8 ABI3 ACADVL ACAT1 ACKR5 ACVRL1 ADAM22 ADGRE3 AHI1 AICDA AKAP6 ALAD ALDH3A2 ALMS1 ALPG ALPL API5 APOA1 APOC3 APOE AQP11 AR ARSB ASB2 ATAD5 ATM ATP12A ATP2A2 ATP2B1 ATP6V1B1 ATP7A ATP7B AVPR2 B3GNT3 B3GNT4 BBS7 BCR BFSP1 BID BMP6 BMPR1A BRAF BRCA1 BRCA2 BTK C12orf60 C4A C4B C6orf52 C7 CACNA1C CALCR CAPN6 CBS CC2D1A CCDC77 CCNE2 CCPG1 CCR5 CD36 CD40LG CDC25C CDC42EP2 CDCP1 CDH2 CDHR1 CDK2 CDK4 CENPF CEP128 CEP164 CETP CFB CFH CFTR CHGB CKB CLCN5 CLIP2 CNDP1 CNGA3 COL10A1 COL2A1 COL4A3 COL7A1 CP CPAMD8 CPOX CPT1A CRACR2B CRB1 CREBBP CSK CSTB CTDSPL CTIF CTNS CUL7 CYBB CYP21A2 CYP27B1 DAGLB DCX DDX18 DIXDC1 DKC1 DKK2 DNAJC30 DNASE1 DRD1 DSEL DYSF E2F4 EBP EGF EIF2AK3 ELAC2 ELANE ENAM ENTPD6 EPM2A ERCC2 ERCC5 ERCC6 EXO1 F2 F7 F8 F9 FAM161B FANCA FBN1 FBXW7 FGD6 FGG FIGN FLT4 FMN1 FOXM1 FRMD7 FSHR FUT1 FXN GAA GAD2 GALC GALNS GATA3 GBA1 GBP4 GCDH GCH1 GCK GDNF GGCX GHR GJB1 GJB2 GLA GLDC GLI3 GNAS GNE GPR143 GPR15 GRIK1 GRIK2 GRK1 HAUS6 HAVCR2 HBA2 HBB HBD HBG1 HBG2 HELZ2 HEXA HGD HGSNAT HJV HLA-DRB1 HMBS HPF1 HSD3B2 HSPB1 HTATIP2 HTR3B IDS IL13RA2 IL24 IL37 IRF6 IRS1 ITGA11 ITGA2B ITGB3 IVD IVL JAG1 KBTBD8 KCNH2 KCNQ1 KDM5C KIR3DL2 KLHDC9 KLHL32 KLHL8 KMT2A KPNA5 KRT39 KRTAP10-10 KRTAP10-11 KTN1 L1CAM LAMP2 LDLR LGI2 LHCGR LILRA3 LILRB4 LMNA LNPEP LRAT LRP8 LRRFIP1 LRRK2 LTA MAMLD1 MAN2B1 MAT1A MC2R MCM3AP MCM7 MECP2 MEFV MFSD8 MICAL2 MICALL2 MLH3 MMUT MOXD1 MPDU1 MPZ MSH2 MSH4 MT-CYB MTM1 MUTYH MVK MYBPC3 MYCBPAP MYO18B NAGLU NAGS NCOA1 NDP NDUFA1 NEFL NEIL2 NF1 NIPA1 NKX2-5 NLRC5 NLRP4 NLRX1 NOG NPBWR2 NR3C2 NSD1 NT5C3A NUF2 NUMA1 NUP62 NUS1 NUTM1 OBSCN OCA2 OFD1 OLFM4 OR2G2 OR52J3 OR9G1 OTC PATJ PAX6 PDZRN4 PENK PFDN1 PGK1 PHEX PHKB PHYH PI4K2B PIDD1 PIK3CA PITX2 PKD1 PKHD1 PKLR PKMYT1 PLA2G7 PLA2R1 PLAT PLAUR PLP1 PMP22 PNPLA1 PNPLA6 POLG POLI POMGNT1 PORCN PPRC1 PRDX3 PRIMPOL PRKN PROC PRPH2 PRPS1 PRSS1 PSEN1 PSORS1C1 PTEN PTH PYGM PYY QDPR RAF1 RB1 RDH12 RESF1 RET REV1 RHBG RHO RMI1 RNASEH2B RNF123 RNF135 RNF39 RPL10A RS1 SALL4 SATL1 SCN1A SDHB SEC31B SELP SERPINC1 SGCA SGCB SH3RF2 SIRPA SLC22A5 SLC26A3 SLC26A4 SLC37A4 SLC39A4 SLC4A11 SLC5A5 SLC6A18 SOD1 SPAST SQSTM1 STK11IP SULT2B1 SUMF1 SYNM TARBP1 TBX19 TBX4 TBX6 TDP1 TEP1 TFAP2B TGM1 TGOLN2 THSD1 TLE5 TLR10 TLR5 TMBIM1 TMC6 TMEM39A TMIGD2 TNFRSF25 TNNT2 TNRC18 TP53 TP63 TPSAB1 TRARG1 TREX1 TRIM38 TRIM42 TSC2 TSHR TTC6 TTLL2 TTN TTR TWNK TXNDC11 TYR VCAN VHL VPS37C WFS1 WHRN XRCC4 XYLT2 ZAP70 ZEB1 ZFC3H1 ZFR2 ZNF235 ZNF318 ZNF414 ZNF468 ZNF488 ZNF613 ZNF75A ZNF85 ZNRF4

Column: gkn1008_nar-01723-s-2008-File009.xls-TypeIII-Gene_name
Caption: [Supplementary Data]
Genes (475): ABCA1 ABCA4 ABCB1 ABCB11 ABCB4 ABCB5 ABCC2 ABCC3 ABCC8 ABCD1 ABCG5 ABCG8 ABL1 ABO ACACA ACADVL ACE ACTA1 ADAMTS13 ADH1C ADSL AGXT AKAP13 ALPL ANGPTL4 ANK2 ANKRD26 AOC3 APC APOA1 APOB APOE AQP10 AQP2 AR ARAP2 ARHGEF19 ART1 ATL1 ATL2 ATM ATP6V1B1 AVPR2 B3GNT3 BAIAP2L1 BARD1 BCAM BCL10 BDKRB2 BDNF BEST1 BLM BMPR2 BRCA1 BRCA2 BRIP1 BUB1B BUD13 C1orf167 C2CD3 C3orf52 C6orf47 CACNA1F CALCA CAPN3 CARTPT CASP8 CASP9 CBS CCDC185 CCL11 CCPG1 CCR5 CDC14A CDC25A CDH2 CDH23 CDK13 CFH CFTR CHEK2 CHFR CHGB CHST12 CHST6 CNGA2 CNNM4 CNTN5 COCH COL17A1 COL21A1 COL2A1 COL9A2 COX7B2 CPN2 CPOX CRYGD CSF1 CSMD2 CSMD3 CTNNB1 CTU2 CXCR2 CYP17A1 CYP19A1 CYP39A1 DCAF4 DCX DEAF1 DEF6 DES DFFB DGKG DGLUCY DHCR7 DISC1 DLX5 DMBT1 DMGDH DMP1 DNMT3B DOK7 DPPA3 DUT ECH1 EDA EEF2K EFNB1 EGF EIF2AK3 EIF4G3 ELP1 ENAM ENG EPOR EPS8L3 ESPNL EVL EXO1 EXOC3L4 F12 F2 F5 F7 F8 F9 FAM114A1 FAM135A FANCA FANCI FBN1 FBXL16 FCER2 FCGBP FCGR3A FECH FGA FGB FKRP FLT4 FMO2 FMO5 FOSB FOXL2 FOXM1 FOXP3 FOXQ1 FREM2 FUT3 FUT6 G6PC1 G6PD GAA GAB2 GALNS GALT GANC GBA1 GBGT1 GCDH GFAP GFRA1 GGA2 GHR GJA1 GJB1 GK GLA GLI3 GNAS GRIK1 GRM8 GSC2 GTF2E1 GTSE1 GUCY2D GYPC HADHB HBA2 HCN4 HEXA HMBS HNF1A HNF4A HTR3A ICAM3 IDS IDUA IER5 IGF2R IKBKG IL12RB1 IL21R INSC INSR IQCE IRAK3 ISM2 ITGA9 JCAD KCNA1 KCNE1 KCNE2 KCNH2 KCNJ11 KCNK18 KCNQ2 KIF14 KIF20B KISS1 KLHL8 KRI1 KRT10 KRT12 KRT14 KRT16 KRT17 KRT5 KRT73 KRT9 KRTAP10-2 KRTAP10-4 LDB1 LDLR LIG3 LILRB3 LILRB4 LIMD1 LMNA LMX1B LRRK2 LY86 LYLDT1 LZTS1 MAPT MBD5 MC2R MEAK7 MECP2 MEN1 MEP1A MFN2 MKI67 MLH1 MMP1 MMP10 MMS19 MNX1 MOCOS MRC2 MSX1 MT-ND2 MTHFR MTM1 MTPAP MYBPC3 MYH6 MYH9 MYO18B MYO5C MYO7A MYOC MYOT NAGA NF1 NFKB2 NIN NOD2 NODAL NOTCH3 NPAP1 NPC1 NPHP4 NR2E3 NRAP NTAQ1 NUAK1 OBSCN OCA2 ODAPH OGG1 OPRM1 OR10A4 OR10C1 OR52E4 ORC1 OTC OTOF OTOG OTOP3 OTX2 OVCH2 PAFAH1B1 PAH PARK7 PAX6 PCCB PDE4DIP PEX6 PFKL PHEX PHF1 PHF21A PHLDB2 PKD1 PKHD1 PKLR PKMYT1 PLA2G4A PLAUR PLCE1 PLG PMM2 PNMA5 PNN POLG POR PPIP5K2 PPOX PPP1R12B PPP2R1B PRAMEF10 PRKDC PRNP PROC PRPH2 PRX PSMB9 PTCD3 PTPN1 PTPRN2 PTPRU PTS PXDC1 RAB27A RAF1 RAG1 RASSF4 RB1 RBM19 RECQL4 RET RETREG2 REV3L RGL1 RGR RNF32 ROBO3 RP1L1 RPS19 RPUSD1 RSPH3 RUNX2 RYR2 S100A6 S1PR4 SACK1E SACK1F SAMD15 SCARB1 SCN4A SCN9A SCNN1B SCRN2 SDAD1 SERPINA5 SERPINB10 SERPINC1 SETDB1 SETX SGIP1 SH3PXD2A SIRPA SIX5 SLC16A7 SLC34A2 SLC37A4 SLC39A12 SLC3A1 SLC4A11 SLC5A5 SLC66A1 SLF2 SLITRK2 SLURP1 SOD1 SP100 SPATS1 SPINK1 SPPL2C SPTA1 SPTB SRRM4 STARD13 STAT3 STPG1 STX12 SYNM TBCCD1 TDRD10 TFR2 TGFB2 TGFBI TGIF1 TGM1 TMEM25 TMPRSS4 TMTC2 TNFRSF25 TNK2 TP53 TP63 TPSD1 TRIM42 TSBP1 TSHR TSKU TTC21A TTI1 TTN TTR TYR UROD USH1G USP36 UTP25 UTP6 VHL VIPR1 VIPR2 VPREB1 VPS13B VWA5A VWCE WAS WDR25 WDR27 WDR91 WFS1 WT1 WWOX XIRP2 XYLT2 YBX2 ZEB2 ZNF133 ZNF141 ZNF146 ZNF28 ZNF318 ZNF33B ZNF446 ZNF469 ZNHIT2 ZZEF1
